Source: Rummagene, which extracts columns of genes from supplementary tables. Genes are given as human symbols even where the study used another organism, and not in the table's order.

Genes (17): EPHB2, ADGRB2, SKI, ENO1, AKR7A2, RUNX3, NBL1, RNF11, LIN28A, EXTL1, ARID1A, FNDC5, PARK7, ZBTB17, FGR, PAX7, CDK11B
Column: 1742-4690-11-34-S3.pdf-0-Unnamed_1
Caption: integrated in RefSeq genes with the frequency indistinguishable from that of random placements [MMTV(SIN) (4**3**]  Additional file 3: Table S1Vector integration sites within the tumor-associated genes (NCKU Bioinformatics Center). Integrants within the tumor-associated genes are shown. The cell color indicates whether a single or multiple integration events were detected within genes. A single integration within a gene is shown uncolored (name of integrant, position, strand). Two integration events of the same vector in the same gene are in yellow. Two integrations of different vectors are in orange. Red color indicates three different vectors found within the same gene  Click here for file

Genes (17): IL12RB2, BCL10, TAL1, CDKN2C, JUN, TTC4, DNAJB4, MPL, PTCH2, FABP3, TGFBR3, EPS15, DIRAS3, PLA2G2A, PTPRF, MYCL, LCK
Column: 1742-4690-11-34-S3.pdf-1-Unnamed_1

Genes (22): NTRK1, EXTL2, RPS27, JTB, HSD17B7, VAV3, ETV3, NRAS, MLLT11, BCL9, SHC1, AIM2, S100A2, S100A11, PIAS3, WNT2B, GFI1, GSTM1, SETDB1, CHD1L, NBPF12, PBX1
Column: 1742-4690-11-34-S3.pdf-2-Unnamed_1

Genes (13): DDR2, LYST, BTG2, KDM5B, TGFB2, CHRM3, ABL2, PROX1, ELF3, IL24, LGALS8, LAMC2, RGS2
Column: 1742-4690-11-34-S3.pdf-3-Unnamed_1

Genes (14): RHOB, MSH2, BCL11A, AKT3, COQ8A, DDX1, ZFP36L2, EMILIN1, EXOC8, MSH6, SERTAD2, MYCN, EIF2AK2, MEIS1
Column: 1742-4690-11-34-S3.pdf-4-Unnamed_1

Genes (16): FHL2, FZD7, NR4A2, RALB, BUB1, ABI2, REL, MERTK, AFF3, STEAP3, HNRNPA3, PMS1, TTN, BIN1, IL1B, GLS
Column: 1742-4690-11-34-S3.pdf-5-Unnamed_1

Genes (15): RBM6, PTPRG, MANF, COL4A3, BARD1, WNT5A, CUL3, USP4, PAX3, NIF3L1, RASSF1, RHOA, RBM5, ABCB6, ERBB4
Column: 1742-4690-11-34-S3.pdf-6-Unnamed_1

Genes (15): MECOM, CTNNB1, GNAI2, RYK, LSAMP, TFG, MLF1, CD47, FHIT, CBLB, TFDP2, ADAMTS9, PRSS50, MRAS, TCTA
Column: 1742-4690-11-34-S3.pdf-7-Unnamed_1

Genes (17): SKIL, LIMD1, PLCD1, BAP1, SYN2, THRB, VHL, DLEC1, MME, MLH1, TGFBR2, RAF1, RARB, RARRES1, OGG1, RPSA, FANCD2
Column: 1742-4690-11-34-S3.pdf-8-Unnamed_1

Genes (17): RHOH, EIF5A2, DLG1, SOX2, SLIT2, LAMP3, DCUN1D1, PRKCI, SERPINI2, PIK3CA, NSD2, TACC3, BCL6, ABLIM2, THPO, FGFR3, CTBP1
Column: 1742-4690-11-34-S3.pdf-9-Unnamed_1

Genes (15): IGFBP7, TEC, FGF2, CCNA2, KIT, FGF5, AFF1, PDGFRA, FBXW7, PTPN13, TDO2, DMP1, IRF2, CXCL1, HPSE
Column: 1742-4690-11-34-S3.pdf-10-Unnamed_1

Genes (17): TGFBI, TRIO, PLPP1, AFF4, DAB2, ENC1, CHD1, MSH3, LOX, APC, ING2, SKP2, GPX3, FER, ERBIN, SRP19, MCC
Column: 1742-4690-11-34-S3.pdf-11-Unnamed_1

Genes (17): CSF1R, DEK, PCDH1, PDLIM4, HMMR, TFAP2A, PPP2CA, DUSP22, EGR1, TRIM27, PTTG1, HINT1, IRF4, PDGFRB, SQSTM1, ABLIM3, IRF1
Column: 1742-4690-11-34-S3.pdf-12-Unnamed_1

Genes (16): BACH2, VEGFA, FYN, SKIC2, RAB23, TNF, CUL7, ADGRB3, DHX16, PIM1, RUNX2, HACE1, DDR1, CDKN1A, PTP4A1, CDC5L
Column: 1742-4690-11-34-S3.pdf-13-Unnamed_1

Genes (18): MAS1, ESR1, CCN2, ROS1, AHI1, PTPRK, CCN6, LATS1, PLAGL1, REV3L, IGF2R, AKAP12, MYB, FYN, PRDM1, MAP3K5, TPD52L1, CEP43
Column: 1742-4690-11-34-S3.pdf-14-Unnamed_1

Genes (16): KRIT1, AFDN, HOXA10, TSPAN13, HOXA9, CYP3A4, SFRP4, EGFR, GSDME, TWIST1, PMS2, PTPN12, GNA12, RALA, CEP43, ETV1
Column: 1742-4690-11-34-S3.pdf-15-Unnamed_1

Genes (18): ING3, ARHGEF5, MET, NAPEPLD, MBLAC1, SHH, LRRC17, SLC26A3, BRAF, ARMC10, HGF, FBXL13, SEMA3E, TRRAP, CAV1, SMO, CAV2, NRCAM
Column: 1742-4690-11-34-S3.pdf-16-Unnamed_1

Genes (19): CSMD1, PDGFRL, GATA4, CEBPD, CUL1, NKX3-1, SCARA3, TACC1, FGFR1, EXTL3, LPL, DLC1, FGF20, MTUS1, DUSP26, RHOBTB2, TUSC3, MOS, BNIP3L
Column: 1742-4690-11-34-S3.pdf-17-Unnamed_1

Genes (16): LYN, RUNX1T1, COPS5, TPD52, TP53INP1, MYC, IFNA1, PTPRD, NDRG1, CCNE2, MYBL1, KCNK9, EXT1, MLLT3, CCN4, RAD54B
Column: 1742-4690-11-34-S3.pdf-18-Unnamed_1

Genes (18): CDKN2B, CDKN2A, MLLT3, LHX2, TSC1, PTPN3, LCN2, KLF4, PAX5, PBX3, PTCH1, SET, TRAF2, TRIM32, ANP32B, TAL2, BHLHE40, FANCG
Column: 1742-4690-11-34-S3.pdf-19-Unnamed_1

Genes (18): ANXA8, VCL, VAV2, NET1, ABL1, NUP214, CUL2, RET, NDOR1, PPP1R3C, NCOA4, BAMBI, GFI1B, DAPK1, MAPK8, RSU1, MAP3K8, KLF6
Column: 1742-4690-11-34-S3.pdf-20-Unnamed_1

Genes (17): SNCG, MXI1, FRAT1, NEURL1, TLX1, CEP55, LGI1, PAX2, FRAT2, NFKB2, LZTS2, FGF8, PTEN, PITX3, SMC3, DMBT1, SFRP5
Column: 1742-4690-11-34-S3.pdf-21-Unnamed_1

Genes (11): TEAD1, HRAS, TACC2, CTBP2, NUP98, DKK3, CDKN1C, TSSC4, MUC5B, TPH1, FGFR2
Column: 1742-4690-11-34-S3.pdf-22-Unnamed_1

Genes (22): FOSL1, EHF, RRAS2, FGF3, CCND1, CDK2AP2, LMO1, DENND2B, CD82, EXT2, HTATIP2, SPI1, PLCB3, WT1, CHRM1, SLC43A1, IRAG1, NUMA1, CTTN, MEN1, LMO2, TSG101
Column: 1742-4690-11-34-S3.pdf-23-Unnamed_1

Genes (15): KMT2A, LTO1, FADD, CHKA, FGF4, PLAAT4, PPP2R1B, CDON, ATM, CBL, CADM1, RPS3, CUL5, BANF1, PPP1CA
Column: 1742-4690-11-34-S3.pdf-24-Unnamed_1

Genes (19): MGP, EMP1, ETV6, RASSF8, KRAS, FGF6, GPRC5A, RND1, PDZRN4, CHEK1, CBL, SSPN, FLI1, DDX6, PTHLH, ETS1, CCND2, ING4, CDKN1B
Column: 1742-4690-11-34-S3.pdf-25-Unnamed_1

Genes (16): DDIT3, GLI1, MDM2, WNT1, PAWR, CDK4, ERBB3, WNT10B, ANP32D, KRT84, KRT5, HOXC6, YEATS4, HMGA2, CDK2, CTDSP2
Column: 1742-4690-11-34-S3.pdf-26-Unnamed_1

Genes (18): BCL7A, GTF2F2, RSRC2, ATP8A2, PTPN11, ASCL1, APAF1, TPH2, BRCA2, TRIM13, CDK2AP1, PRDM4, CDX2, RB1, ARL11, PAWR, FOXO1, PDS5B
Column: 1742-4690-11-34-S3.pdf-27-Unnamed_1

Genes (18): SNW1, TCL1A, FOS, CUL4A, MCF2L, NKX2-8, CCNDBP1, GOLGA5, GPX2, ING1, AKT1, MAX, NKX2-1, TCL1B, ALDH1A2, BCL2L2, PML, CYP1A1
Column: 1742-4690-11-34-S3.pdf-28-Unnamed_1

Genes (16): PKD1, SIN3A, CRABP1, NEO1, TPM1, AKAP13, ANP32A, CSPG4, BLM, RCN2, CHRM5, MFGE8, SMAD3, SENP8, FES, CSK
Column: 1742-4690-11-34-S3.pdf-29-Unnamed_1

Genes (16): CDK10, PLK1, RBL2, CHMP1A, CBFB, WWOX, PARD6A, CPNE7, MAF, IRF8, CDH13, ALOX15, TSC2, CYLD, CDH1, FUS
Column: 1742-4690-11-34-S3.pdf-30-Unnamed_1

Genes (11): PITPNA, XAF1, MYBBP1A, CRK, NTN1, USP6, VPS53, PER1, TAF15, TP53, HIC1
Column: 1742-4690-11-34-S3.pdf-31-Unnamed_1

Genes (15): RARA, BRCA1, ASIC2, GRB7, MPP3, PHB1, STAT3, LHX1, EVI2B, THRA, EIF1, ERBB2, CCL2, MLLT6, NF1
Column: 1742-4690-11-34-S3.pdf-32-Unnamed_1

Genes (15): GATA6, CDK3, BIRC5, ITGB4, SMAD4, DCC, SECTM1, SMAD2, AXIN2, YES1, SPHK1, STAT3, GNA13, MAFG, TYMS
Column: 1742-4690-11-34-S3.pdf-33-Unnamed_1

Genes (19): KDSR, RAB8A, NDUFA13, ARID3A, PMAIP1, JUND, LYL1, ELL, VAV1, BCL2, PIN1, CCNE1, EBI3, PRAM1, JUNB, MLLT1, ERF, APC2, SERPINB5
Column: 1742-4690-11-34-S3.pdf-34-Unnamed_1

Genes (20): RPS19, MAPRE1, NOP53, BICRA, SPINT2, CDC25B, ZNF146, HCK, RBBP9, SERTAD1, CEACAM7, TGFB1, AXL, RRAS, DHDH, BCL3, TGM3, KLK10, AKT2, BAX
Column: 1742-4690-11-34-S3.pdf-35-Unnamed_1

Genes (17): CCN5, NCOA3, SALL4, GNAS, TFAP2C, CTSZ, ZNF217, CSE1L, SRC, BCAS1, MAFB, AURKA, FAS, MYBL2, E2F1, PTK6, DNMT3B
Column: 1742-4690-11-34-S3.pdf-36-Unnamed_1

Genes (17): ETS2, THOC5, SMARCB1, RUNX1, RASL10A, CABLES2, COL18A1, CHEK2, NF2, GSTT1, EWSR1, BCR, PATZ1, CRKL, MMP11, ERG, TIAM1
Column: 1742-4690-11-34-S3.pdf-37-Unnamed_1

Genes (13): RBX1, SRPX, FOXO4, SRPX2, SSTR3, ELK1, MCTS1, RBM3, EGFL6, PDGFB, FOXP3, ST13, TFE3
Column: 1742-4690-11-34-S3.pdf-38-Unnamed_1

Genes (7): BRS3, CSAG2, RPL10, MCF2, MTCP1, CD24, TSPY1
Column: 1742-4690-11-34-S3.pdf-39-Unnamed_1

Paper: PMC4098793
